Gene lists read by software from the paper's tables and supplementary files (Rummagene). Names were converted to human gene symbols, whatever the organism studied; row order is not kept.

Genes (24): HDAC1 MBD4 PRDM2 SIRT1 BRMS1 MTA1 EZH2 MBD3 KAT6B HLTF EP300 BMI1 KMT2A MTA3 MBD2 HDAC2 KAT6A KAT8 DNMT1 SUV39H1 MBD1 SMARCB1 EMSY SMARCA4
Column: 94-6602918a.nxml--Unnamed_0
Caption: new drugs? Let us review the data that is summarised in Figure 1 and **Table 1**  A selected list of epigenetic genes disrupted in human cancer and additional potential candidatesDNMT1DNMT3bMeCP2MBD2MBD1MBD3MBD4p300CBPpCAFMOZMORFMOFHDAC1HDAC2SIRT1SUV39H1Suv4-20hPR/SET7,8RIZ1MLL1BMI1EZH2EMSYBRMS1MTA1MTA3PASG/LSHBRG1HLTFSNF5

Paper: PMC2361113
